Gene lists read by software from the paper's tables and supplementary files (Rummagene). Names were converted to human gene symbols, whatever the organism studied; row order is not kept.

Genes (5): AKT1 BCL2 ERBB2 PTEN STAT3
Column: BPA-33-e13111.nxml--Signaling_pathways_and_survival_molecules
Caption: Fresh tissue was fixed in 4% neutral buffered formaldehyde and paraffin embedded and **3**  Antibodies included in the studyHif‐1αCD44VISTAB7‐H3Iba1CD4CD8FOXP3

Genes (9): CD14 CD163 CD4 CD68 CD8A FOXP3 ITGAX NCAM1 PTPRC
Column: BPA-33-e13111.nxml--Pan_immune_cell_markers
Caption: Fresh tissue was fixed in 4% neutral buffered formaldehyde and paraffin embedded and **3**  Antibodies included in the studyHif‐1αCD44VISTAB7‐H3Iba1CD4CD8FOXP3

Genes (5): CD4 CD44 CD8A FOXP3 VSIR
Column: BPA-33-e13111.nxml--Antibody
Caption: Fresh tissue was fixed in 4% neutral buffered formaldehyde and paraffin embedded and **3**  Antibodies included in the studyHif‐1αCD44VISTAB7‐H3Iba1CD4CD8FOXP3

Paper: PMC9836374
